Paper: PMC5116673
Gene lists read by software from the paper's tables and supplementary files (Rummagene). Names were converted to human gene symbols, whatever the organism studied; row order is not kept.

Column: srep37445.nxml--Symbol
Caption: 1, and description of these genes including fold change and p-values are provided in **Table 1**  Differentially expressed lung developmental genes in progressive (vs. stable) IPFDown-regulated genes in progressive IPFBMP4COL18A1FGF10GREM2IGFBP2MMP11MTUS1PERPSHC3Up-regulated genes in progressive IPFANXA3CNN1COL4A1CYR61F3F11RGATA2HMMRID4ITGA6MEOX2RCAN1SEMA3FSERPINE1HOXA2
Genes (21): ANXA3, CCN1, CNN1, COL18A1, COL4A1, F11R, F3, GATA2, GREM2, HMMR, HOXA2, ID4, IGFBP2, ITGA6, MMP11, MTUS1, PERP, RCAN1, SEMA3F, SERPINE1, SHC3
